Paper: PMC6825923
Source: Rummagene, which extracts columns of genes from supplementary tables. Genes are given as human symbols even where the study used another organism, and not in the table's order.

Column: JDI-10-1430-s002.docx-0-Gene
Caption: but not for glucose‐induced GIP secretion. We carried out intraperitoneal oil tolerance tests (Figure **S1**)  Figure S1 Total gastric inhibitory polypeptide (GIP) levels during intraperitoneal corn oil tolerance tests (10 mL/kg bodyweight) in wild‐type (WT) mice (n = 6)  Click here for additional data file
Genes (13): FFAR4, FFAR1, NR1H4, SLC27A4, GIP, FABP5, CD36, GPR119, SLC27A2, GPBAR1, SLC27A5, SLC27A1, SLC27A3
